Gene lists read by software from the paper's tables and supplementary files (Rummagene). Names were converted to human gene symbols, whatever the organism studied; row order is not kept.

Genes (61): CDSN, MYO1C, RPL7A, MYL6, DSG1, DSP, PIP, H1-3, HSPA9, S100A7, ZG16B, TGM3, HSPA5, ACTB, SBSN, EEF1A1, DCD, DEFA1, SPTBN1, SERPINB12, H4C1, MYO1D, ALB, OR1L3, RPS10, RPL3, JUP, HNRNPCL1, S100A8, RPS16, RPS18, H2BC21, WDR82, CTSD, MYO1A, H2AC20, SPTAN1, RPL13, ARG1, SERPINC1, ATP5F1A, KPRP, MYL12B, MYH10, CSTA, MYH9, S100A9, TXN, DLST, AZGP1, HRNR, RPS5, BPIFA1, TUBB, TPM3, XPNPEP3, UBA52, TUBA1A, HSPA2, FLG2, LMO7
Column: Table_4.xlsx-flag-usp20-Gene_names
Caption: MS was used to identify USP20 substrates ( **Supplementary Table S4**)  Click here for additional data file

Genes (49): RPL7A, SERPINC1, H4C1, EEF1A1, SBSN, PIP, XPNPEP3, ALB, MYO1D, LYZ, ZG16B, DCD, HSPA5, DSP, HRNR, MYH9, TUBA1A, CDSN, JUP, MYO1C, RPS5, DEFA1, SPTBN1, CSTA, FLG2, RPL23, FABP5, HSPA8, DSC1, DSG1, DLST, CAT, ACTB, ARG1, HSPA9, RPS10, AZGP1, MYL12B, H2BC21, SERPINB3, MYL6, BPIFA1, RPS16, DPEP1, MYH10, TXN, TGM3, RPS18, CNOT1
Column: Table_4.xlsx-flag-vector-Gene_names
Caption: MS was used to identify USP20 substrates ( **Supplementary Table S4**)  Click here for additional data file

Paper: PMC9831654
